Paper: PMC5005261
Source: Rummagene, which extracts columns of genes from supplementary tables. Genes are given as human symbols even where the study used another organism, and not in the table's order.

Column: mmc1.docx-1-Gene_Symbol
Caption: Supplementary materials
Genes (166): CCDC77 PSPH CRTAC1 TRIM7 MAPK1 ITSN1 PBK CNEP1R1 SEC62 EPDR1 HNRNPDL BICC1 AKAP19 PTCD3 ADAM9 BTBD1 TLL2 EDIL3 MPZL2 CLPX GLDC SPP1 RAB29 FLG LONRF2 KLHL4 CYB561A3 STARD4 DEPTOR DCN EGR1 SZRD1 DDX3X SNX24 SLC71A2 NAA15 POPDC1 CAPZA1 ASPH VTCN1 ADAMTS18 LAD1 DSE TDP2 ZFHX4 RSBN1 EHF PTPRD CCDC88A IGFBP5 GFM2 ACSL1 CD70 CADM1 CCNG1 MRPL42 SERPINA5 TRAPPC11 TAF9B ACTBL2 H2BC5 THRSP PAPPA TXNRD1 WDR41 TMED2 RAB5A EXOC5 ACTG2 EPB41L3 EGF PRMT9 DHFR HSPA13 TWIST1 UBE2Q2 CMKLR2 TMEM154 JCHAIN NPPB DIPK1A CHN1 NTN4 C4BPB ZNF85 TLR4 PNMA2 SYT13 FSTL1 PDE10A PPT1 UPRT TNPO1 HELLS PELI2 MYH2 FBXO3 SAA1 HSPA5 CEP20 IFNGR1 CHRNA1 MBOAT2 BIRC3 LUM CXCL5 MCM6 USP2 LRP11 DNAJA1 TSLIG3A CAPRIN1 SPON1 C6orf15 RAP1B SOX3 ACBD5 RRM1 ZCCHC10 GNE DLX4 RAB23 AICDA SCARB2 SNAP23 GATA3 LIN52 SORBS2 E2F6 ATRNL1 BCHE C5orf15 FOS LCTL ABCA8 CDKN1B HES1 CDA DCK UGT8 CEP120 RCAN2 CLDN4 MORN4 SIGLEC7 CDK5RAP2 CXCL2 PSPC1 PARPBP ZBED11 NEDD4 GRAMD2B PROM1 ITGAV PRPS2 HLA-DPB1 ADGRV1 BTRC CLTA HSF2 ARHGAP10 AQP2 FAR1 ARMCX1 BDH2 PRR16
